Paper: PMC8093579 (part 1 of 2)
Gene lists read by software from the paper's tables and supplementary files (Rummagene). Names were converted to human gene symbols, whatever the organism studied; row order is not kept.

Column: Data_Sheet_1.xlsx-S3-Table_S3_The_details_of_75_immunomodulator_molecules
Caption: A total of 108 DEGs were identified between the two MSC subtypes (Figure 7A, **Supplementary Table 11**)  The multivariate Cox regression results of nine cohorts. *The gene pairs with P < 0.05 are marked in red  Click here for additional data file
Genes (54): CD40LG BTLA HLA-A IL1B IFNA1 ARG1 IL4 LAG3 KIR2DL3 HLA-DRB1 HLA-DRA TNF TLR4 HLA-DQB1 HLA-DPA1 PRF1 IL13 IL1A IFNA2 HLA-B HLA-DQB2 IL2 CD28 HLA-DQA1 ADORA2A ICOS EDNRB BTN3A2 IFNG HLA-DRB5 BTN3A1 TGFB1 ICAM1 KIR2DL1 SLAMF7 VEGFA MICB HLA-DQA2 IL10 MICA CD40 CTLA4 CD70 HLA-C CX3CL1 HMGB1 ENTPD1 VEGFB HLA-DPB1 IDO1 CXCL9 TIGIT SELP GZMA

Column: Data_Sheet_1.xlsx-S3-Unnamed_1
Genes (75): HLA-DRB5 LAG3 ARG1 EDNRB HLA-DQB2 PRF1 HLA-DRB1 IL12A KIR2DL3 HLA-A HLA-B ICOSLG ITGB2 HMGB1 IFNA1 HLA-DPB1 CX3CL1 ADORA2A CCL5 ICAM1 CD276 VEGFA CD80 TNFRSF18 IFNA2 CD40LG HAVCR2 HLA-DPA1 SLAMF7 MICB BTN3A1 VEGFB PDCD1 IL2 ENTPD1 IDO1 IL4 ICOS HLA-DQA1 TLR4 BTLA TNFSF4 IL1B MICA IL2RA CXCL10 SELP VTCN1 IL10 IFNG CD274 TNFRSF14 CXCL9 TIGIT KIR2DL1 TGFB1 TNFRSF9 HLA-DQA2 BTN3A2 CD40 HLA-DRA TNFSF9 PDCD1LG2 VSIR TNF IL13 HLA-DQB1 CD28 TNFRSF4 GZMA CTLA4 CD27 CD70 IL1A HLA-C

Column: Data_Sheet_1.xlsx-S3-Unnamed_2
Genes (69): CTLA4 HLA-DQB2 CX3CL1 IL4 MICB HLA-DQA2 VTCN1 CD40 IL2 CXCL9 CCL5 HLA-DRB5 VEGFA CD40LG HLA-DQB1 TNF MICA HLA-DRA VEGFB ITGB2 TLR4 ICOS HLA-DPA1 BTN3A1 SELP GZMA HLA-DQA1 TNFRSF4 ENTPD1 TIGIT CD276 HLA-DRB1 VSIR HLA-C PDCD1LG2 HLA-B IL1A KIR2DL1 CD27 IL2RA HMGB1 TGFB1 HLA-DPB1 ADORA2A TNFRSF18 CD70 TNFRSF14 IDO1 IL1B SLAMF7 KIR2DL3 CD80 IFNG LAG3 BTLA ICAM1 PRF1 IFNA2 CD28 IL13 HLA-A CXCL10 CD274 BTN3A2 ARG1 ICOSLG IFNA1 EDNRB IL10

Column: Data_Sheet_1.xlsx-S5-Table_S5_The_details_of_28_mutation_drivers
Genes (28): APC USH2A PRKDC FBXW7 HYDIN RELN ATM VPS13B KRAS BRAF DNAH17 TCF7L2 DST MACF1 CSMD3 TP53 SOX9 NBEA PIK3CA ARID1A DNAH8 MDN1 SMAD4 HMCN1 LRP2 EYS DNAH11 SYNE1

Column: Data_Sheet_1.xlsx-S6-Unnamed_1
Genes (9): ID1 COX4I2 BCL2L1 TPX2 DEFB121 HM13 DEFB124 REM1 DEFB123

Column: Data_Sheet_1.xlsx-S6-Unnamed_5
Genes (8): PAN3 POLR1D CDX2 PDX1 FLT3 GSX1 URAD LNX2

Column: Data_Sheet_1.xlsx-S6-Unnamed_6
Genes (31): CTNNBL1 EMILIN3 MANBAL LPIN3 ACTR5 ZHX3 TGM2 MROH8 ARHGAP40 SACK1D PPP1R16B RPRD1B LBP TOP1 RPN2 MAFB RBL1 DHX35 BPI SLC32A1 RALGAPB KIAA1755 SRC TTI1 GHRH PLCG1 CHD6 BLCAP VSTM2L ADIG NNAT

Column: Data_Sheet_1.xlsx-S6-Unnamed_9
Genes (28): FBXL14 PARP11 RAD52 FERRY3 RHNO1 ERC1 NRIP2 FOXM1 FKBP4 CACNA1C TSPAN9 WNT5B CRACR2A ITFG2 FGF23 TIGAR CACNA2D4 TULP3 TEAD4 ADIPOR2 RAD51AP1 FGF6 WNK1 LRTM2 DYRK4 CCND2 DCP1B PRMT8

Column: Data_Sheet_1.xlsx-S6-Unnamed_10
Genes (32): TOX2 HNF4A TTPAL OSER1 SLPI SEMG1 R3HDML SEMG2 GDAP1L1 SYS1 PABPC1L YWHAB TOMM34 KCNK15 RIMS4 PI3 SDC4 FITM2 STK4 CCN5 TP53TG5 WFDC12 MATN4 PKIG ADA RBPJL JPH2 SERINC3 PIGT WFDC5 DBNDD2 KCNS1

Column: Data_Sheet_1.xlsx-S6-Unnamed_13
Genes (65): GTPBP2 PPP2R5D TJAP1 RSPH9 C6orf132 MDFI ABCC10 MEA1 CUL7 DRC5 TAF8 CRIP3 NFKBIE TMEM63B PEX6 RRP36 LRRC73 HSP90AB1 UBR2 AARS2 TFEB CAPN11 BYSL SLC29A1 MRPS18A DLK2 RPL7L1 SLC22A7 SRF PTK7 FRS3 PGC POLR1C TOMM6 TRERF1 SPATS1 MRPS10 CNPY3 GUCA1B MED20 GUCA1A MAD2L1BP SLC35B2 PTCRA PEX39 TTBK1 POLH PRPH2 MRPL14 KLHDC3 BICRAL XPO5 MRPL2 USP49 ZNF318 PRICKLE4 DNPH1 VEGFA KLC4 GNMT YIPF3 TMEM151B TBCC CUL9 CCND3

Column: Data_Sheet_1.xlsx-S6-Unnamed_15
Genes (13): RNF40 CFAP119 ZNF785 ZNF629 PHKG2 FBRS ZNF688 CTF1 SRCAP ZNF689 BCL7C PRR14 FBXL19

Column: Data_Sheet_1.xlsx-S6-Unnamed_16
Genes (22): PRXL2A DYDC2 ANXA11 TSPAN14 POLR3A DLG5 MAT1A DYDC1 EIF5AL1 RPS24 SFTPA2 PPIF TMEM254 SH2D4B ZCCHC24 KCNMA1 PLAC9 NUTM2B NUTM2E ZMIZ1 SFTPA1 SFTPD

Column: Data_Sheet_1.xlsx-S6-Unnamed_17
Genes (931): ITPKB OR10J1 MYOG PRDX6 HJV MTX1 ASTN1 COG2 INAVA DISP1 RORC CERS2 NTMT2 FIRRM WDR64 ADCY10 CELF3 THBS3 CFHR5 ASPM UCK2 OR2T29 GBA1 VPS72 UBQLN4 SPMIP3 H2AC18 CHD1L RNF187 CADM3 OPN3 S100A2 C1orf54 TCHH LCE5A ISG20L2 CD244 PRKAB2 FCGR2C CR1L SETDB1 MR1 H3-3A CCT3 SMG7 AIDA NEK7 GLRX2 C1orf21 SLC25A44 GJC2 SYT2 LGR6 OLFML2B AVPR1B OR2T27 CD48 OR2M2 RRP15 RAB13 SERTAD4 OR10J4 PRELP DCAF8 PLEKHO1 CD34 MGST3 RGS1 RAB29 LEMD1 TRIM58 OR6K3 ZNF496 SLAMF6 ATP6V1G3 PLXNA2 DCST1 ILF2 SPTA1 SPATA17 SLC60A1 CD5L LIX1L RGS18 COP1 IGFN1 PLD5 CLEC20A TNFSF18 FSAF1 SPRR2A EDARADD B4GALT3 MEX3A OR14C36 FMO3 TMCO1 GABPB2 CAPN9 IRF2BP2 IVNS1ABP SRP9 TNFSF4 RGS7 IBA57 PSMD4 SCCPDH NCSTN AIM2 PPIAL4A STUM LCE1B LRRN2 SPATA46 NPHS2 METTL13 OR6Y1 NHLH1 SELP ADIPOR1 RGS5 HNRNPU CD1A RYR2 POLR3C ARHGEF2 OR1C1 OR2L8 H2AC19 TMEM79 FLAD1 MYBPH TBX19 SMG5 LMNA KPLCE OR2M5 SPRR2G DENND4B LCE2A LCE6A BRINP3 ITGA10 ACTA1 ESRRG DEDD G0S2 ZP4 ACBD3 CENPL EFNA4 ZBTB41 C1orf53 NR5A2 JTB CHI3L1 FASLG UBE2Q1 CACYBP ADAM15 OR2AJ1 USF1 ERO1B INTS3 CD247 SNX27 NES FAM177B BROX S100A4 PACC1 CFAP141 S100A11 NENF KCNT2 EFNA3 H2BC26 OR6K6 SDHC KDM5B PRR9 EDEM3 ETV3L MAPKAPK2 GLMP ATP8B2 PIK3C2B PEX11B KLHDC8A FMO1 MAP10 SELL BATF3 JMJD4 TARBP1 ARNT CCDC185 RIT1 PTPN14 IRF6 LCE3A S100A7A TRAF5 GON4L DENND1B KLHDC9 MRPL9 THEM5 TOMM20 CREG1 SLC27A3 OR14K1 CHIT1 MCL1 RHEX OR2T35 EIF2D MPZL1 LENEP ARV1 NCF2 PFDN2 NBPF9 SRGAP2B RABIF SLC35F3 SMCP RPS6KC1 OR2T8 LAMTOR2 CTSS PTGS2 STX6 NBPF11 C1orf105 CDC42BPA CDC73 PI4KB NPL SLC9C2 LCE4A APOBEC4 SPRTN PTPN7 LCE3E FCRL2 TMCC2 MPC2 TNN NIBAN1 ZNF281 ADSS2 NME7 SPRR4 DNAH14 LBR PCNX2 MSTO1 TNNI1 EPHX1 PDC TSNAX RUSC1 SH3BP5L GOLPH3L TADA1 TBCE VHLL ARPC5 LYPD8 ILDR2 TRMT1L H3C15 DUSP10 FBXO28 ARHGAP30 LAMB3 B3GALNT2 LCE2C TAGLN2 EXO1 HSD17B7 OR2M3 FCMR PRPF3 URB2 LIN9 PKP1 ZNF648 RGSL1 GPR37L1 FMO5 ZNF695 NUP133 NAV1 SUSD4 F5 LCE3D POU2F1 OR2L3 NBPF14 WDR26 YOD1 PEX19 FMOD TEDDM1 LAD1 OR2T7 EGLN1 PGLYRP3 SMYD2 CYB5R1 OR2T11 PRRC2C SCAMP3 SNAPIN MAP1LC3C CCSAP ZNF672 FDPS EFNA1 TEX35 RAB25 OR2B11 HLX LCE1C DESI2 CAPN2 DUSP12 GORAB LMX1A AQP10 LCE2D NBPF20 TXNIP C1orf56 CDK18 C1orf226 KHDC4 C1orf74 OR2T10 OR2G2 PRUNE1 FAM89A TSEN15 ANKRD35 COX20 NUP210L OR6N2 FLG2 SYT11 SELE LHX4 OR2L2 ACP6 RASSF5 IER5 COLGALT2 TMOD4 LCE3C EPRS1 LELP1 RNPEP KCNN3 F11R LAMC2 LGALS8 ANKRD45 F13B HSD11B1 SERPINC1 OR2T3 PYHIN1 GCSAML RCOR3 GATAD2B SPRR1B DPM3 UFC1 ARHGEF11 TAF5L FCAMR ITLN2 HAX1 OR6P1 FCGR1A PRG4 BNIPL GPR137B PROX1 UTP25 POGK KCNK1 CD55 ARF1 TCHHL1 DARS2 ODR4 LY9 XPR1 H3C14 OR2T2 DYRK3 OR2W3 PEAR1 NFASC OR2T33 OR13G1 FMO4 KIF21B GNG4 IVL DCAF6 S100A10 PSMB4 ZBTB18 PHLDA3 SLC26A9 SPRR2B RALGPS2 RC3H1 LEFTY1 S100A16 PGLYRP4 CD1E LMOD1 CD84 PPP2R5A SFT2D2 TARS2 H4C14 KIAA0040 ALDH9A1 NLRP3 GPR161 EXOC8 KRTCAP2 SH2D2A NID1 MROH9 ATP2B4 INSRR APH1A REN SELENBP1 IL6R CDC42SE1 NBPF10 CAMSAP2 SPRR2E LAX1 SNRPE RABGAP1L CRTC2 INTS7 PBX1 SF3B4 CAPN8 S100A14 PARP1 OR2T4 CEP170 CFH SOX13 HORMAD1 RPTN OR10Z1 C1orf198 H2BC21 PMVK MPZ RBBP5 RXRG H3-4 PM20D1 COPA RHBG CD46 OR6K2 NEK2 FCRL1 KLHL12 ETNK2 GARIN4 SHC1 BRINP2 FMO2 KIRREL1 SH2D1B MUC1 QSOX1 ATP1A4 LHX9 KCNH1 GPHRA LINGO4 CR2 MYOC S100A5 CEP350 SHISA4 METTL25B COA6 RIIAD1 ACTN2 RNASEL DDX59 C2CD4D KCNK2 DCST2 WNT9A RO60 YY1AP1 SEC22B PRCC TNNT2 CLK2 POLR3GL TUFT1 RCSD1 VSIG8 MRPL55 IARS2 DPT BLZF1 TRIM67 CHRNB2 LRRC52 FCGR2A HMCN1 RNF115 LCE1E PTPRC SLAMF1 PDZK1 DRC8 TMEM183A BGLAP RUMY1 LYPLAL1 CFHR2 GPATCH4 OR10X1 C1orf35 CRCT1 LAMC1 SPRR2F KCNJ10 CIART PPP1R12B TRIM11 TTC13 FCRL3 RUMY2 LCE1F SYT14 OR2L5 LYSMD1 ZNF678 CD1B NECTIN4 ADAMTS4 NBPF8 KIAA1614 ECM1 NOS1AP KCNJ9 LCE1D SCYL3 USP21 DAP3 XCL2 LCE1A S100A8 AXDND1 PIGM LEFTY2 PLEKHA6 SLC50A1 PIP5K1A TRAF3IP3 CFHR1 BCL9 OR2L13 IGSF8 MNDA GPA33 ABL2 FCGR2B VPS45 RGL1 TDRD5 SCNM1 IL24 OPTC S100A12 BOLA1 FCGR3A PPFIA4 OR2M4 KIF26B UAP1 CA14 PGBD5 RPRD2 PBXIP1 PMF1 ZNF692 MDM4 MEF2D OAZ3 CTSK NR1I3 CRABP2 HSPA6 PPP1R15B IQGAP3 RBM34 CD1D BPNT1 CR1 RD3 RPS27 FMN2 OR10R2 OR2M7 TNR TIMM17A ENAH PPIAL4G ADORA1 FAM78B OR14A2 PPIAL4D ZNF124 FCRL4 MIA3 NDUFS2 CACNA1S HDGF UBAP2L ARL8A HHAT LCE3B BTG2 NOTCH2 IFI16 PGBD2 TAF1A DTL PIAS3 PYGO2 NBPF15 FCGR3B SHCBP1L CGN VANGL2 FCRL5 NSL1 OR10K2 SV2A PAQR6 VAMP4 ATF3 KCTD3 NVL RHOU MINDY1 NPR1 H4C15 TTC24 BCAN GUK1 DSTYK ZBED6 GJA5 SEMA6C NTPCR CCDC190 DISC1 ELK4 FCRLA CACNA1E MRPL24 RNF2 PLA2G4A CHTOP PSEN2 CFAP126 COQ8A THEM4 SLAMF8 GJA8 XCL1 TIPRL TOR1AIP2 OR10T2 KIF14 GNPAT SIPA1L2 DEGS1 ENTREP3 H2BC18 PAPPA2 MRPS21 AKT3 TSTD1 SLC30A10 NTRK1 CNST POGZ RASAL2 DUSP23 RUMY4 C4BPA TPM3 KMO NAXE SRGAP2 SLC41A1 ITLN1 TPR CTSE CRNN IL20 MLLT11 SLC19A2 IGSF9 ZNF670 FCRLB AHCTF1 KPRP ELF3 TIPE2 RGS8 METTL18 RBM8A PEA15 HRNR RGS2 HYDIN PKLR NUAK2 RGS16 CRB1 C1orf116 SEC16B S100A9 GREM2 PCP4L1 FLG TFB2M CCDC181 NUDT17 C4BPB MT1HL1 OR10J5 HEATR1 FH CASQ1 TMEM63A SLAMF9 SLC39A1 GOLT1A TDRD10 OR14A16 KISS1 SPRR2D OR2T12 SNAP47 UCHL5 OR2T6 LCE2B ABCB10 ANGPTL1 LPGAT1 PIGC RAB3GAP2 ARID4B OR2G6 S100A6 IPO9 ADAMTSL4 NUCKS1 TOR1AIP1 CENPF SPRR1A RGS21 FAM163A OR10K1 HCN3 NIT1 FCRL6 CD160 TDRKH OR2T1 GPR25 SUCO ZNF687 WNT3A H3C13 TATDN3 GPR52 S100A1 ZBTB37 SLC45A3 TMEM9 APCS DDR2 SDCCAG8 GPHRB CRP UHMK1 TSACC TOR3A PFKFB2 OR11L1 MTMR11 TGFB2 TMEM81 RGS13 RGS4 H2AC21 H2AC25 IL10 ANKRD34A FCER1A CATSPERE NBPF12 MIXL1 ACBD6 DHX9 OR14I1 APOA2 ACKR1 OR6N1 HHIPL2 RUMY3 SHE CSRP1 OBSCN ENSA B3GALT2 H2AC20 ANXA9 LRRC71 OR2T5 CHRM3 OR2AK2 LTAP1 GGPS1 CFHR4 PDE4DIP CNIH4 ANP32E PPIAL4C ATF6 FLVCR1 CD1C GALNT2 OR2T34 TOMM40L CNIH3 OR6F1 ASCL5 CFAP45 SDE2 NMNAT2 LYST MAP3K21 RFX5 S100A13 USH2A SPRR3 AGT MRPS14 ANGEL2 OR2G3 FAM20B CHML CFHR3 SWT1 SMYD3 NUF2 DNM3 KLHL20 KIFAP3 ZNF669 IKBKE SLAMF7 PRSS38 TLR5 TRIM17 PPOX GLUL CNTN2 ASH1L IL19 UBE2T MARK1 S100A3 RXFP4 RAB4A PIGR MTR SEMA4A HAPLN2 SLC30A1 SOAT1 C1orf115 PRRX1 MAEL ATP1A2 OR2C3 PYCR2 SSR2 FCER1G GPATCH2 SPATA45 S100A7 ZBTB7B OTUD7B CAMK1G VASH2 ETV3 TRIM46 ADAR ATP1B1 TP53BP2 ZC3H11A CREB3L4

Column: Data_Sheet_1.xlsx-S6-Unnamed_18
Genes (21): WIPI1 RGS9 SLC16A6 PSMD12 CACNG5 HELZ AMZ2 C17orf58 CEP112 PRKCA ARSG BPTF PITPNC1 CACNG1 FAM20A PRKAR1A CACNG4 APOH NOL11 AXIN2 KPNA2

Column: Data_Sheet_1.xlsx-S6-Unnamed_20
Genes (73): LMBRD2 C5orf34 HMGCS1 C7 MRPS30 PRLR EMB SLC1A3 BRIX1 NUP155 AGXT2 HCN1 OSMR FYB1 NADK2 C1QTNF3 FBXO4 RIMOC1 WDR70 ADAMTS12 RXFP3 SKP2 RAD1 GDNF C6 DROSHA ANXA2R TMEM267 CCL28 SLC45A2 RANBP3L EGFLAM UGT3A1 NNT MTMR12 OXCT1 PARP8 SPEF2 RICTOR C9 SUB1 NIPBL RPL37 DNAJC21 CAPSL FGF10 TTC23L PDZD2 GOLPH3 CDH6 TTC33 ZBTB35 SELENOP TARS1 PRKAA1 LIFR CARD6 NIM1K IL7R NPR3 PLCXD3 DAB2 MROH2B PTGER4 AMACR CPLANE1 PAIP1 C5orf22 ZFR CCDC152 GHR RAI14 UGT3A2

Column: Data_Sheet_1.xlsx-S6-Unnamed_22
Genes (97): ISG20 BNC1 OR4F6 HAPLN3 SLC28A1 ABHD2 FSD2 NGRN BLM NMB AGBL1 CERS3 IGF1R KIF7 SELENOS BTBD1 FURIN LYSMD4 RGMA RHCG NR2F2 ST8SIA2 GDPGP1 PDE8A GOLGA6L4 MEF2A SYNM TM6SF1 SH3GL3 MAN2A2 ACAN FAM174B MCTP2 PEX11A ANPEP IDH2 PLIN1 ADAMTS17 SPATS1 AEN TM2D3 OR4F15 RLBP1 ALPK3 CHD2 WDR93 DET1 MESP2 ZNF710 ZSCAN2 SEMA4B RCCD1 ZNF592 TARS3 TICRR TTC23 FES NTRK3 SV2B ASB7 RAMAC AKAP13 MRPS11 HOMER2 SEC11A HDDC3 KLHL25 TTLL13 ZNF774 MRPL46 VPS33B POLG C15orf40 AP3B2 CIB1 PRC1 UNC45A IQGAP1 MESP1 SLCO3A1 PGPEP1L CRTC3 SNRPA1 WHAMM LINS1 LRRK1 ADAMTSL3 ARRDC4 PCSK6 LRRC28 CHSY1 HDGFL3 AP3S2 FANCI WDR73 ALDH1A3 MFGE8

Column: Data_Sheet_1.xlsx-S6-Unnamed_23
Genes (103): NUDT19 LRFN3 ZNF565 HSPB6 SCGB2B2 ZNF599 WDR88 CAPNS1 CEP89 RGS9BP GPI ZNF792 FXYD1 APLP1 ZNF30 MAG UBA2 KMT2B CCNE1 RBM42 SLC7A9 GRAMD1A PLEKHF1 FXYD3 CHST8 COX6B1 PSENEN DPY19L3 NFKBID HCST KCTD15 DMKN TYROBP USF2 TMEM147 SLC7A10 SDHAF1 HAUS5 LIN37 POLR2I PRODH2 ETV2 KIRREL2 UPK1A FAAP24 ANKRD27 FAM187B URI1 IGFLR1 C19orf12 CEBPG ZNF181 WTIP FXYD7 ALKBH6 TSHZ3 ARHGAP33 CEBPA CLIP3 GARRE1 ZNF302 SCN1B NPHS1 PEPD SYNE4 OVOL3 GPATCH1 ZNF726 SBSN HPN ZNF254 PDCD5 UQCRFS1 HAMP PROSER3 U2AF1L4 LSM14A ATP4A LSR POP4 PDCD2L ZNF536 ZNF507 VSTM2B RHPN2 TBCB FFAR3 LRP3 GPR42 LGI4 FFAR1 COX7A1 GAPDHS FXYD5 THAP8 TDRD12 ZNF146 ZBTB32 ZFP14 CD22 KRTDAP FFAR2 WDR62

Column: Data_Sheet_1.xlsx-S6-Unnamed_24
Genes (202): EIF2AK1 NFE2L3 DGKB KDELR2 STEAP1B GGCT RSPH10B ZNRF2 HERPUD2 SUGCT DPY19L1 CPVL SCIN TTYH3 FAM220A MEOX2 EEPD1 TNRC18 GPR146 HOXA7 AGMO GNA12 ANLN STARD3NL NUDT1 IL6 UNCX MTURN HYCC1 SKAP2 HOXA2 EIF3B RSPH10B2 ZDHHC4 SCRN1 CDCA7L ITPRID1 AMPH HIBADH FERD3L MAFK SNX10 MATCAP2 TMEM184A VWDE POU6F2 LSM5 WIPI2 CBX3 AMZ1 EVX1 FBXL18 CARD11 CHST12 MAD1L1 NPSR1 BMPER PRKAR1B RALA ITGB8 PHF14 SUN1 NPVF TMEM106B WIPF3 SPMIP4 AHR PAPOLB TSPAN13 TAX1BP1 HNRNPA2B1 FOXK1 CCDC126 GSDME HOXA3 CCZ1 ZFAND2A USP42 MRM2 TRA2A RBAK ACTB SNX13 NUP42 GET4 HOXA4 TOMM7 GPR141 RPA3 CRHR2 OSBPL3 EPDR1 HOXA1 ZNF853 THSD7A PDE1C IQCE CREB5 AGR3 FAM20C DAGLB MICALL2 BBS9 LRRC72 MINDY4 PDGFA NOD1 GPNMB AQP1 SFRP4 IGF2BP3 TRIL RADIL NXPH1 GRIFIN HOXA6 C1GALT1 INTS1 CYTH3 SNX8 HOXA5 TMEM196 NEUROD6 CRPPA AOAH ANKMY2 PLEKHA8 PPP1R17 COX19 GLCCI1 AVL9 HOXA10 FSCN1 GRID2IP ANKRD61 CYP2W1 SP4 NME8 YAE1 GPER1 VPS41 RAC1 COL28A1 RP9 MACC1 CHLSN FAM221A CHN2 ELMO1 HOXA9 MALSU1 MMD2 CYCS DNAAF5 ICA1 MPLKIP ADCYAP1R1 AGR2 PSMG3 HOXA13 KLHL7 LFNG AIMP2 MIOS PRPS1L1 BZW2 SOSTDC1 AP5Z1 SP8 PRR15 ABCB5 GHRHR POLR1F HOXA11 ETV1 DNAH11 OCM RAPGEF5 STK31 CCZ1B NT5C3A CDK13 FKBP9 TWIST1 HDAC9 SDK1 ADAP1 KBTBD2 INTS15 SLC29A4 ARL4A PMS2 INMT TBX20 COXFA4 FKBP14 BRAT1 ELFN1 RNF216 NPY ZNF12 JAZF1

Column: Data_Sheet_1.xlsx-S7-Unnamed_10
Genes (27): KDF1 SFN NR0B2 TRNP1 FCN3 ZDHHC18 SH3BGRL3 WDTC1 LIN28A SYTL1 SLC9A1 UBXN11 HMGN2 CD52 NUDC TENT5B GPN2 DHDDS TMEM222 RPS6KA1 PIGV MAP3K6 CRYBG2 ARID1A CEP85 ZNF683 GPATCH3

Column: Data_Sheet_1.xlsx-S7-Unnamed_14
Genes (26): ACSL1 CCDC110 PDLIM3 CASP3 SLC25A4 IRF2 PRIMPOL STOX2 RWDD4 CDKN2AIP SNX25 CLDN22 TENM3 CLDN24 WWC2 TRAPPC11 CENPU UFSP2 ING2 CFAP97 ANKRD37 ENPP6 LRP2BP CFAP96 DCTD HELT

Column: Data_Sheet_1.xlsx-S7-Unnamed_17
Genes (69): BMP1 R3HCC1 HR XPO7 REEP4 SLC39A14 MTUS1 SORBS3 SH2D4A MICU3 DOCK5 SLC25A37 MSR1 DMTN DOK2 SLC7A2 CHMP7 NPM2 PSD3 TNFRSF10D FHIP2B FGF20 ATP6V1B2 LPL NAT1 PPP3CC C8orf58 NEFL ADAM28 POLR3D TNFRSF10B NUDT18 CDCA2 FGF17 VPS37A KCTD9 LZTS1 PIWIL2 CSGALNACT1 LOXL2 INTS10 GFRA2 SLC18A1 GNRH1 TNFRSF10C PDLIM2 ADAM7 PEBP4 ASAH1 MTMR7 PHYHIP LGI3 NEFM SFTPC ENTPD4 ADAMDEC1 EGR3 PDGFRL CNOT7 STC1 TNFRSF10A PCM1 CCAR2 TUSC3 FGL1 NAT2 RHOBTB2 ZDHHC2 BIN3

Column: Data_Sheet_1.xlsx-S7-Unnamed_21
Genes (31): CBARP ABHD17A SBNO2 GPX4 ATP5F1D ABCA7 ADAMTSL5 ARHGAP45 MIDN PCSK4 UQCR11 KLF16 PLK5 GAMT DAZAP1 C19orf25 MBD3 APC2 ONECUT3 CIRBP RPS15 POLR2E EFNA2 TCF3 NDUFS7 FAM174C ATP8B3 MEX3D STK11 REEP6 REXO1

Column: Data_Sheet_1.xlsx-S7-Unnamed_24
Genes (36): SCO2 ALG12 ADM2 SHANK3 TAFA5 IL17REL RABL2B MAPK11 CRELD2 SBF1 ZBED4 LMF2 MAPK12 HDAC10 PLXNB2 MAPK8IP2 TRABD MLC1 PIM3 DENND6B KLHDC7B MIOX PPP6R2 CPT1B MOV10L1 BRD1 SYCE3 TYMP TTLL8 TUBGCP6 ACR CIMAP1B CHKB NCAPH2 PANX2 ARSA

Column: Data_Sheet_1.xlsx-S7-Unnamed_25
Genes (15): APC REEP5 TMEM232 EPB41L4A TSSK1B NREP MCC SRP19 STARD4 CAMK4 WDR36 SLC25A46 TSLP YTHDC2 DCP2

Column: Data_Sheet_1.xlsx-S7-Unnamed_28
Genes (151): AGL GSTM5 STRIP1 DENND2C MYBPHL PSMA5 BCL2L15 TSPAN2 DPYD GSTM3 VTCN1 TENT5C CD2 CHI3L2 AMY2A GSTM4 DPH5 KCNA2 GNAI3 CYB561D1 WDR3 HENMT1 GPR61 RTCA LRIG2 KCNC4 WNT2B PTBP2 KCNA3 SYT6 KCND3 OLFML3 CDC14A INKA2 CASQ2 DENND2D SLC30A7 SIKE1 GDAP2 SLC16A1 CD58 GSTM1 SYPL2 AMIGO1 TAFA3 PRPF38B NHLH2 EEIG2 AHCYL1 TRIM45 PHTF1 OVGP1 AMPD1 CLCC1 GPSM2 C1orf162 TAF13 CSDE1 UBL4B CHIA GNAT2 PLPPR5 TRMT13 RAP1A RSBN1 GSTM2 OLFM3 MOV10 STXBP3 SLC71A1 PRMT6 VANGL1 AMY1A SLC16A4 TSHB VCAM1 PALMD CEPT1 FRRS1 AKNAD1 AP4B1 HIPK1 PPM1J AMY1B ATP5PB PSRC1 SASS6 ELAPOR1 NRAS S1PR1 AMY1C LRIF1 SPAG17 MAB21L3 SLC25A24 SLC22A15 SLC6A17 COL11A1 CIMAP3 WDR77 RHOC LAMTOR5 EXTL2 NTNG1 RNPC3 TBX15 PROK1 CD53 NBPF4 DBT SLC35A3 ALX3 BCAS2 NBPF6 SORT1 ATP1A1 SYCP1 TRIM33 KCNA10 VAV3 CELSR2 LRRC39 FNDC7 CAPZA1 GPR88 DDX20 MAGI3 CTTNBP2NL ST7L DRAM2 ATXN7L2 CSF1 AMPD2 SNX7 NGF EPS8L3 PTGFRN ADORA3 WARS2 TTF2 MAN1A2 CFAP276 PLPPR4 PTPN22 TMEM167B CD101 WDR47 RBM15 AMY2B IGSF3 DCLRE1B

Column: Data_Sheet_1.xlsx-S7-Unnamed_31
Genes (28): NRAP SHOC2 PLEKHS1 MXI1 DUSP5 RBM20 PDCD4 ACSL5 NHLRC2 VTI1A SMNDC1 VWA2 ZDHHC6 DCLRE1A TCF7L2 TDRD1 XPNPEP1 GPAM CCDC186 ADD3 HABP2 TECTB ADRB1 CASP7 ADRA2A AFAP1L2 BBIP1 SMC3

Column: Data_Sheet_1.xlsx-S7-Unnamed_32
Genes (86): CLEC7A TAS2R9 YBX3 TMEM52B MGP LRP6 GSG1 GRIN2B EIF2S3B ART4 MANSC1 CDKN1B SLC15A5 HEBP1 CLEC2D ARHGDIB TAS2R7 CLEC9A TAS2R14 PRH2 TAS2R46 KLRC4 KLRF1 KLRC3 CD69 KLRK1 TAS2R50 PRR4 CLEC1B FAM234B CREBL2 KLRC1 TAS2R42 MGST1 GPRC5A TAS2R31 PRH1 TAS2R20 RERG DDX47 C12orf60 BORCS5 GPR19 KLRD1 SMCO3 PRB4 KLRB1 H2AJ TAS2R30 ETV6 CLEC2B EMP1 CLEC12B GPRC5D STRAP PTPRO APOLD1 GUCY2C PRB3 H4C16 ERP27 TAS2R10 EPS8 KLRF2 CLEC1A ATF7IP STYK1 LMO3 PRB2 BCL2L14 TAS2R13 KLRC2 DERA MAGOHB PLBD1 TAS2R19 DUSP16 PRB1 CLEC2A WBP11 GABARAPL1 PDE6H CLEC12A TAS2R43 OLR1 TAS2R8
